Paper: PMC11583616
Source: Rummagene, which extracts columns of genes from supplementary tables. Genes are given as human symbols even where the study used another organism, and not in the table's order.

Column: KHVI_A_2426319_SM2417.docx-1-Name
Genes (10): ID3, NR4A1, SLC16A1, SLC12A4, SLC19A1, CYP2D6, POLI, TUBE1, MKKS, SDC1

Column: KHVI_A_2426319_SM2417.docx-3-Gene_Symbol
Genes (16): IRF1, GBP1, BCL2L1, PARP9, PLSCR1, RNASEL, EIF2AK2, GBP3, POLR3E, IFIT2, CD40, BECN1, MICB, F2RL1, MICA, IFIT1B

Column: KHVI_A_2426319_SM2417.docx-4-Gene_Symbol
Genes (8): TCN2, VNN1, CYB5A, RLBP1, CUBN, PSAT1, CD320, TKTL1

Column: KHVI_A_2426319_SM2417.docx-6-Gene_Symbol
Genes (5): LCE2A, PKP2, CSTA, LCE1A, LCE3D

Column: KHVI_A_2426319_SM2417.docx-7-Gene_Symbol
Genes (7): DHFR, PLOD2, ID3, ALAS2, SCP2, SNCA, UGT2B17

Column: KHVI_A_2426319_SM2417.docx-8-Gene_Symbol
Genes (12): ENG, PLOD1, SIGLEC14, CLN5, LGALS12, KLRD1, SIGLEC12, ACAN, CLEC18C, LGALS8, SIGLEC7, MRC2

Column: KHVI_A_2426319_SM2417.docx-9-Gene_Symbol
Genes (11): GBP5, RNASEL, ATG16L1, GBP3, GBP1, IL18, TAB3, ITPR1, BCL2L1, GABARAPL2, MFN1
